Paper: PMC7546421
Source: Rummagene, which extracts columns of genes from supplementary tables. Genes are given as human symbols even where the study used another organism, and not in the table's order.

Column: Table_2.xlsx-CS-tat_vs_EV-Unnamed_1
Caption: EV (empty vector) and CC-Tat vs. EV identified several genes to be significantly enriched (**Supplementary Table 2**)  Click here for additional data file
Genes (831): AAAS AAGAB ABCA2 ABCB10 ABCD3 ABCD4 ABCF2 ABCG1 ABL2 ABTB3 ACADM ACER3 ACSF3 ACSL4 ADA2 ADAM10 ADAM17 ADAMTS17 ADAR ADARB1 ADGRA2 ADGRL1 ADI1 ADIPOR2 ADNP AFF2 AFF3 AGAP3 AGPAT3 AHDC1 AIMP1 AIP AKAP8 AKAP9 AKNA AKT1 ALG9 AMFR AMMECR1 AMOTL1 AMZ2 ANKH ANKRD28 ANP32E AP1G1 AP2A2 AP2B1 AP3B2 AP5Z1 APAF1 API5 AQR ARCN1 ARFGEF2 ARHGAP11B ARHGAP17 ARHGAP9 ARID1B ARID4B ARID5B ARL5B ARMC8 ARPP19 ASIC1 ATAD2B ATG16L1 ATL2 ATN1 ATOSA ATP11A ATP11C ATP1A3 ATP2C1 ATP7B ATP8B2 AURKA B4GALT1 BAG4 BAK1 BAZ1A BAZ2A BCAT1 BCL11A BCL2L1 BCL2L11 BCL7A BCL9 BEND3 BEND4 BFAR BICD1 BMP2K BNIP2 BNIP3L BPNT2 BRAT1 BRD2 BRD7 BTN3A1 BTN3A2 CACYBP CANX CAPN15 CARD8 CASKIN2 CASP10 CASP2 CBFB CBX2 CCDC120 CCDC134 CCDC93 CCNG1 CCNK CCNT2 CCT3 CD46 CD59 CD83 CD84 CDC40 CDC42SE2 CDH4 CDK11B CDK13 CDK19 CDK5RAP1 CDS2 CELF1 CENPI CEP104 CEP120 CEP128 CEP250 CEP44 CEP55 CEP97 CFLAR CGN CHAMP1 CHST12 CKAP2 CLASP1 CLEC16A CLIP1 CLOCK CNBP CNDP2 CNOT3 CNOT6L CNOT7 CNR2 CNTRL COG3 COPA COQ8B CPSF6 CRACR2A CRCP CSNK1E CSRNP2 CSTF1 CTC1 CTDSP1 CTNND1 CUL3 CUL4A CWF19L1 CYBC1 CYFIP1 CYRIB CYTH2 DAXX DAZAP2 DBF4B DBN1 DCAF1 DCAF11 DCK DCLRE1C DCP2 DDHD1 DDIAS DDX39B DDX52 DENND1C DENND3 DENND4A DENND4B DENND6A DGCR2 DGKQ DHX30 DHX40 DHX57 DHX9 DICER1 DIDO1 DLG1 DLST DMTF1 DNM1 DNMT3A DOCK9 DONSON DPP8 DPP9 DROSHA DVL2 E2F3 E2F7 E4F1 ECD ECHDC1 EEF1D EFTUD2 EHMT1 EIF1AD EIF2AK3 EIF3C EIF4ENIF1 EIF4G2 EIF4G3 EIF5 ELF1 ELF2 ELMO2 ELP3 ENTPD6 ERBIN ERF ERN1 ESPL1 ETV6 EXTL2 EZH2 F8A1 FAF2 FAM120C FAM13B FAM20B FAM219A FBXO25 FBXO28 FBXO42 FBXW2 FBXW7 FCHO1 FHIP1B FHL1 FIP1L1 FMR1 FNBP1 FOXJ3 FOXM1 FOXN2 FRMPD4 FRYL FTSJ1 FURIN G3BP2 GABARAP GAK GALNT11 GALNT7 GANAB GANC GAS2L1 GAS7 GATAD2A GEN1 GFRA1 GGA3 GGT1 GIGYF1 GLG1 GLYR1 GMPPA GNL3L GOLGA8B GOLM1 GPAT4 GPBP1 GPN1 GPN2 GRK3 GSDMD GSE1 GSK3B GSKIP GTF2H1 HECTD1 HERC1 HEXA HIPK1 HIVEP3 HNRNPD HUWE1 HYOU1 IFT122 IFT80 IGF2BP1 IGF2BP3 IGSF8 IKBKB IKZF1 IMMT INCENP ING4 INPP5B INTS3 INTS8 IQCB1 IQCE IRAK4 IRF2BP2 ITFG1 ITGAL ITPK1 ITPR1 ITPRID2 JADE1 JADE2 KAT6A KBTBD2 KDM3B KDM4B KDM5B KDM5D KDM6A KHDC4 KIAA0319L KIDINS220 KIF18B KIF21B KLC2 KLF12 KLHL17 KLHL2 KLHL8 KNL1 KPNA6 L3MBTL2 LARP1B LARP4 LAT LBH LBR LDLRAD4 LENG8 LGALS3BP LGALS8 LIG4 LMLN LONP2 LONRF1 LRP12 LRP8 LRRC20 LRRC8A LSM11 LUC7L LUC7L2 LYAR LYRM2 LYRM7 LZIC LZTS1 MAD2L1 MAML1 MAP1S MAP3K7 MAP4 MAP4K5 MAPK14 MAPK8 MAPKAP1 MARF1 MAST3 MAU2 MBD3 MBNL1 MBOAT1 MDM4 MEGF8 MGAT1 MGMT MICU1 MIDEAS MIER1 MIER3 MIF4GD MIGA2 MINAR1 MMD MMUT MOB3A MOGS MPHOSPH9 MPPE1 MPZL1 MRPS27 MRPS6 MTA1 MTA2 MTDH MTF1 MTMR1 MTMR2 MTMR4 MTRR MXRA8 MYBBP1A MYO1C MYO5A MYO7B NAA25 NAE1 NAP1L1 NAXD NCKAP1L NCOA1 NCOR2 NDC1 NDST1 NDUFC1 NEK1 NEK4 NEMP1 NFATC2 NFE2L1 NIPBL NKX3-1 NLN NMD3 NOL4L NPLOC4 NRBP1 NUMA1 NUP214 NUP62 NUP93 NUP98 OAZ1 OCRL ODF2 ODR4 OGDH OGFR OGT OPA1 OS9 OSBPL3 OSBPL8 OTUD5 OXSR1 PABIR2 PACSIN3 PAIP1 PALB2 PALM2AKAP2 PALS1 PAN3 PANK3 PANK4 PANX1 PARN PARP6 PBRM1 PBX2 PCBP2 PCBP4 PCM1 PCNX4 PDCL PDE7A PEF1 PELI2 PHC2 PHF14 PHF19 PHF2 PHF20 PHF21A PHF6 PHF7 PHLPP2 PHOSPHO2-KLHL23 PI4KA PI4KB PIAS4 PICALM PIK3CD PIK3R5 PIKFYVE PITPNA PKD1 PKNOX1 PLCG2 PLCXD1 PLD3 PLEC PLEKHA2 PMEPA1 PML PNPLA6 POC1B POFUT1 POLD1 POLE POLE3 POLR1B POLR2D POLR3H POMT2 POP1 PPARD PPARGC1B PPFIBP1 PPIE PPP4R1 PPP4R3B PPP6R3 PRDM2 PRKAR2A PRKCA PRMT9 PRP4K PRR14L PRRC2A PRRC2B PRXL2B PSEN1 PSMC3 PSMD14 PSMG2 PTAR1 PTBP3 PTPN2 PTPRA PTPRS PUF60 PUM1 PUM2 PXDN QKI R3HCC1L RAB15 RAB40C RABEP1 RAD17 RAD21 RALGAPA1 RALGAPB RALGDS RANBP10 RANGAP1 RAP1A RAP1B RAPGEF1 RAPGEF2 RASA1 RASA3 RASA4 RASL10B RBBP4 RBBP6 RBFOX2 RBM12 RBM26 RBPJ RCAN1 RCBTB1 RCC2 RECQL REST REV1 RFC2 RHOBTB3 RHPN1 RICTOR RIF1 RIN3 RIPK1 RNF121 RNF14 RPL23 RPP14 RPS27A RRM2B RUSF1 RXRB SAMD8 SBF2 SBNO1 SCAP SCMH1 SCML1 SCN3A SCRIB SCRN1 SDCCAG8 SEC16A SEC61A1 SECISBP2 SEL1L SENP1 SENP7 SERF1A SETD5 SF1 SFXN2 SH3BP1 SH3YL1 SIN3B SIX6 SKA3 SLC11A2 SLC12A7 SLC18A2 SLC20A2 SLC22A23 SLC22A5 SLC25A12 SLC25A23 SLC25A37 SLC25A42 SLC29A4 SLC30A5 SLC38A2 SLC41A1 SLC43A3 SLC4A4 SLC5A3 SLC5A6 SLC9A3 SLFN11 SLMAP SMAD3 SMAD5 SMG7 SMIM13 SMNDC1 SNAP23 SNRK SNX1 SNX27 SNX4 SOCS7 SP1 SPAG9 SPEG SPNS1 SPPL2B SRD5A1 SRPK2 SRRT STAG1 STARD3NL STAT3 STAT5B STAU1 STAU2 STIL STK26 STX16 STX2 STYX SUN1 SUPT5H SVIP SYCP2 SYN1 SYNRG SYTL1 TAF1 TAF1D TAL1 TANC2 TAOK1 TAPBP TAPT1 TARBP2 TARS2 TBC1D25 TBC1D5 TCFL5 TCOF1 TEDC2 TERF2 TFAP4 TGFBR1 THUMPD1 TLE3 TMBIM6 TMCC1 TMED8 TMEM131L TMEM170A TMEM181 TMEM219 TMEM245 TMEM259 TMEM8B TMOD2 TNFRSF21 TNFRSF8 TNPO1 TNPO2 TNRC6C TONSL TOP3B TOPORS TOR1AIP2 TOR2A TP53I11 TPCN1 TRAF3 TRAF5 TRAF7 TRAM2 TRIM13 TRIM24 TRIM56 TRIM59 TRIP12 TRMT1L TSHR TSPAN14 TTC17 TTC9C TTF1 TTL TTLL4 TTPAL TUBB TUBGCP2 TXNRD1 UBAP2 UBE2D3 UBL7 UBR2 UCHL5 UGGT1 UHRF1 UNC119B UNG UNKL UPRT USP12 USP19 USP20 USP24 USP42 USP49 UTP15 VARS2 VDAC3 VGLL4 VPS13D VPS41 VPS54 WAPL WBP2 WDHD1 WDR33 WDR44 WDR5 WDR62 WDR89 XIAP XPNPEP3 XPO5 XRCC2 XRN1 XRN2 XXYLT1 YEATS2 YME1L1 YTHDC2 YWHAH YY1AP1 ZBED5 ZBTB21 ZBTB26 ZBTB5 ZC3H13 ZC3H18 ZDHHC20 ZEB1 ZFP30 ZFYVE1 ZFYVE27 ZGRF1 ZMYM2 ZMYM3 ZMYM4 ZMYND11 ZNF175 ZNF18 ZNF182 ZNF195 ZNF212 ZNF232 ZNF260 ZNF263 ZNF273 ZNF280C ZNF280D ZNF281 ZNF282 ZNF444 ZNF512B ZNF518B ZNF562 ZNF574 ZNF583 ZNF594 ZNF598 ZNF605 ZNF638 ZNF655 ZNF664 ZNF687 ZNF714 ZNF74 ZNF766 ZNF850 ZNG1E ZRANB1 ZSCAN2

Column: Table_2.xlsx-CC-tat_vs_EV-Gene_Name
Caption: EV (empty vector) and CC-Tat vs. EV identified several genes to be significantly enriched (**Supplementary Table 2**)  Click here for additional data file
Genes (871): ABCA2 ABCC1 ABCD4 ABCE1 ACSF3 ACSL1 ACSL3 ACSL6 ADA2 ADAR ADGRL1 ADIPOR2 AFF1 AFF2 AGAP3 AGL AGO1 AGO4 AGPAT3 AHCTF1 AHDC1 AIFM2 AIP AKNA AKT2 ALDH18A1 ALG9 ALKBH8 AMPD3 AMZ2 ANAPC7 ANKFY1 ANKRD27 ANKRD28 ANLN ANP32E AP1G1 AP2B1 AP4E1 APTX AQR ARAP1 ARAP2 ARFGAP2 ARHGAP17 ARHGAP21 ARHGEF2 ARID1B ARID5B ARL5A ARL5B ARL6IP6 ARPC2 ARPP21 ASCC1 ASCC2 ATAD5 ATF6B ATG13 ATG9A ATL2 ATP11A ATP2C1 ATP7B ATP8B2 ATP9B AURKA B4GALNT4 B4GALT2 B4GALT6 BAHCC1 BANF1 BAP1 BARD1 BAZ2A BBLN BBS4 BCAP29 BCAT1 BCL2L11 BCL7A BCL9 BCOR BDP1 BEND3 BEND4 BFAR BNIP3L BRAT1 BRCA1 BRD2 BRD8 BRWD1 BRWD3 BTAF1 BTBD2 C19orf12 CACUL1 CAMK2G CAMKK2 CAP1 CAPN15 CAPN7 CARD8 CASKIN2 CASP10 CASP8 CBFA2T2 CBFA2T3 CBX8 CCDC181 CCDC57 CCDC93 CCM2 CCNB1IP1 CCNJ CCNL2 CCNT2 CCT3 CCT6A CD1E CD247 CD28 CD47 CD6 CD84 CDC123 CDC26 CDC27 CDC42SE2 CDC50A CDC7 CDC73 CDH4 CDK12 CDK5RAP1 CDS2 CDV3 CELF1 CELF2 CENPL CEP104 CEP120 CEP128 CEP44 CEP55 CEPT1 CGN CHAF1B CHAMP1 CHEK1 CHST12 CIC CLASP1 CLIP1 CLOCK CLPTM1 CLSTN1 CMPK1 CNEP1R1 CNOT6L CNR2 CNTRL COMT COPB1 CPSF2 CPT1B CRACR2A CRAMP1 CRCP CRLF3 CROCC CSNK1E CSNK2A1 CSNK2A2 CSTF1 CTDSP1 CTDSPL2 CUL4B CUX1 CWF19L1 CYLD CYRIB DAPK3 DAXX DCAF1 DCAF8 DCP2 DCTN1 DCUN1D1 DDHD1 DDX39B DDX5 DDX55 DDX59 DENND1C DENND4A DENND6A DFFA DGAT2 DGCR2 DGKD DHX30 DHX9 DICER1 DIDO1 DIS3 DLG1 DNAJA2 DNAJC3 DNAJC5 DNTTIP2 DOCK9 DPP7 DPP8 DPP9 DVL2 DYM DYRK1A E2F2 E2F7 EHMT2 EIF2B4 EIF3D EIF5 ELF1 ELMO2 ELP3 ENTR1 EP400 EPHX2 EPS15L1 ERLIN1 ERN1 ETV6 EXOC7 EXOSC7 EXOSC8 EZH2 FAAP20 FADD FAM111A FAM120C FAM133B FAM222B FAM3A FAM78A FANCC FASN FASTK FASTKD1 FBH1 FBRSL1 FBXO28 FBXO42 FBXW2 FBXW7 FCHO1 FGFR1 FIP1L1 FKTN FLII FLOT2 FLYWCH1 FMR1 FNBP1 FOXM1 FOXN3 FOXP4 FUBP1 FURIN FUS FYN FYTTD1 FZD6 G3BP1 GABRB3 GAK GALNT2 GAS2L1 GATAD2B GCFC2 GFOD1 GGNBP2 GIGYF1 GINS1 GIPC1 GLG1 GLS GLYR1 GMCL1 GMIP GNA13 GNAQ GOLGA1 GOLM1 GOSR1 GPAT4 GPATCH11 GPCPD1 GPN1 GPR107 GPR174 GRAMD1A GSE1 GSKIP GSTCD GTF3C5 GTPBP1 GTPBP4 HADHB HAT1 HAUS5 HDHD2 HDLBP HECTD1 HELZ HERC1 HERC2 HEXA HIPK1 HJURP HMGA1 HMGB1 HMGXB3 HNRNPF HPS1 HSDL2 HSP90AA1 HUWE1 HYAL2 ICE2 IFNAR1 IFT80 IGF1R IKZF5 ILK INCENP INPP5D IQCB1 IQCC IRAK1 IRAK4 IRF8 ITFG1 ITGA4 ITGAL ITSN2 JADE1 KAT2A KAT6A KATNAL1 KBTBD2 KBTBD8 KCTD20 KDM3B KDM4A KDM4B KDM5B KDM5C KDM5D KEAP1 KIAA0319L KIAA0513 KIAA1191 KIDINS220 KIF15 KIF18B KIF22 KIF3B KIN KLC2 KLF12 KLHL17 KLHL2 KMT2E KREMEN1 L3MBTL2 LANCL2 LARP1B LARP4 LARS1 LAX1 LBH LBR LDLRAD4 LGALS8 LIG4 LMAN1 LMLN LNPK LNX2 LONP2 LRBA LRCH4 LRP12 LRP8 LRRC20 LYRM7 LZTS1 MADD MAGED4B MAML1 MAP4 MAPK14 MAPK6 MAPK8 MAPK9 MAPKAP1 MARF1 MAST3 MATCAP2 MAU2 MBD3 MBNL1 MBTD1 MBTPS1 MCM4 MDC1 MDM2 MED24 MEF2A MELK METTL8 MGAT1 MGAT5 MGRN1 MICU1 MIEF1 MIGA2 MINK1 MLLT1 MMD MMS22L MRPS27 MSI2 MTA2 MTA3 MTDH MTM1 MTMR1 MTMR14 MTMR4 MTRF1L NADK2 NAP1L1 NBPF1 NCAPG2 NCKAP1L NCLN NCOA1 NCOA2 NCOA4 NCOA6 NCOA7 NCOR2 NCS1 NDOR1 NDST1 NDST3 NDUFC1 NEDD1 NEK1 NEK4 NEK9 NGLY1 NIPBL NIPSNAP2 NKIRAS2 NOL4L NOL8 NOTCH2 NPR2 NR3C1 NSD2 NUMA1 NUP214 NUP50 NUP58 NUP62 NUP98 OCRL ODF2 OGFR OGT OPA1 OPN3 OS9 OSBPL9 OTUD5 OXSR1 PABPC4 PACC1 PACRGL PACS2 PACSIN2 PACSIN3 PALB2 PALM2AKAP2 PAN3 PANK3 PANX1 PARN PARP3 PBRM1 PBX2 PCBP2 PCGF5 PDCL PDE4A PDE7A PDPR PDS5B PEF1 PELI2 PELI3 PEX1 PGRMC2 PHF14 PHF20 PHF6 PI4KB PIAS2 PIK3CG PIK3R1 PIK3R5 PIKFYVE PIP5K1C PITPNA PITPNM1 PKD1 PKP4 PLCG2 PLCXD1 PLEKHG4 PLK4 PLS1 PLXND1 PM20D2 PML PMS2 PNPLA6 PNRC2 POFUT1 POLD1 POLE POLE3 POLM POLR2D POLR3B POLR3H POMT2 POP1 POU2F1 PPARGC1B PPM1K PPME1 PPP1CA PPP1R15B PPP2R5A PPP2R5C PPP4R1 PPP4R2 PPP6C PPP6R3 PPRC1 PRKAR1B PRMT9 PROSER1 PROSER3 PRP4K PRPF31 PRR29 PSMC3 PSMD1 PSMD14 PSME3IP1 PTBP3 PTEN PTK2B PTPA PTPN11 PTPRA PTPRC PTPRS PUF60 PUM1 PUM2 PUS1 PXDN PXK QTRT2 RAB11FIP3 RAD21 RALGDS RALGPS1 RANBP10 RAP1A RARG RASA3 RASA4 RASL10B RASSF2 RBL2 RBM12 RBM48 RBPJ RC3H2 RCAN1 RCC2 RESF1 RFFL RFWD3 RFX8 RGS19 RHPN1 RIMKLB RIPK1 RIPOR2 RLIM RNF111 RNF170 RNF24 RNPS1 RPAIN RPL15 RPN2 RPP14 RPS27A RPS6KA4 RRAS2 RREB1 RTN2 RUBCNL RUFY3 RUNX1 RWDD1 RYK S100PBP SAFB SAMD8 SATB1 SBNO1 SCAI SCAP SCMH1 SDF2 SDR39U1 SEC14L1 SEC16A SEC22C SEC31A SEC61A2 SECISBP2 SELENOI SERF1A SERPINB8 SERTAD2 SESN2 SF1 SF3B3 SFXN1 SIPA1L3 SKA2 SLC12A6 SLC16A3 SLC1A4 SLC22A5 SLC25A15 SLC25A39 SLC30A5 SLC38A2 SLC39A10 SLC39A13 SLC39A9 SLC41A3 SLC43A3 SLC44A2 SLC5A6 SLC66A2 SLC71A1 SLC7A6 SLFN11 SLIT1 SLK SMARCAL1 SMARCD3 SMC1A SMG1 SMG7 SMIM13 SMN2 SMPD4 SNAPC4 SNX14 SNX27 SOCS4 SORBS3 SORT1 SOS2 SP1 SPAG9 SPTAN1 SPTBN2 SRD5A1 SRP54 SRRT ST3GAL4 STAG1 STAM STAT3 STAT5B STAU1 STAU2 STK26 STK38L STOML1 STRBP SUGP2 SULT1A4 SUN1 SUPT5H SUZ12 SVIP SYCP2 SYNRG TAB1 TAF1C TAF3 TAL1 TAP2 TAPBP TAPT1 TBC1D13 TBC1D5 TBL1X TCOF1 TCP11L1 TEDC2 TFDP2 THADA THRAP3 TICRR TMCC1 TMED8 TMEM131L TMEM161B TMEM164 TMEM181 TMEM214 TMEM219 TNFRSF10B TNPO1 TNPO2 TNRC6C TOE1 TONSL TOR1AIP2 TOX TP53BP1 TP53BP2 TPCN1 TPD52L2 TPRA1 TRAF3 TRAF5 TRAM2 TRERF1 TRIM16 TRIM35 TRIO TRMT61B TSC1 TSPAN5 TSPOAP1 TTC17 TTC3 TTC7A TTC9C TTL TTPAL TUBGCP2 TUG1 TYK2 UBAP1 UBE2E1 UBE2K UBE4B UBR2 UHRF1 UIMC1 UNC119B UNG UPRT URI1 USP4 USP42 USP47 USP49 VANGL1 VARS2 VDAC3 VEZT VPS18 VPS36 VPS41 VRK3 WDHD1 WDR17 WDR53 WDR59 WDR82 WIPI2 WTAP WWP2 XIAP XPO5 XRCC2 XXYLT1 YEATS2 YME1L1 YWHAH YWHAZ ZBTB24 ZBTB26 ZBTB35 ZBTB44 ZBTB5 ZC3H18 ZEB1 ZFP1 ZFP90 ZFYVE1 ZFYVE16 ZFYVE27 ZMAT3 ZMIZ1 ZMYM3 ZMYM4 ZMYM6 ZMYND11 ZNF175 ZNF236 ZNF263 ZNF280D ZNF281 ZNF3 ZNF317 ZNF322 ZNF331 ZNF354B ZNF37A ZNF428 ZNF451 ZNF510 ZNF518B ZNF562 ZNF589 ZNF592 ZNF638 ZNF641 ZNF664 ZNF687 ZNF714 ZNF74 ZNF770 ZNF875 ZNF92 ZNFX1 ZSWIM8 ZYX
